Paper: PMC4859332 (part 4 of 5)
Gene lists read by software from the paper's tables and supplementary files (Rummagene). Names were converted to human gene symbols, whatever the organism studied; row order is not kept.

Column: mmc1.xlsx-Murine_tissue_spec_SIG-CLN_pDC
Caption: Supplementary material
Genes (496): FADS2, SETD7, LBR, ERGIC1, CD180, TMEM147, BCL11A, COX7B, ENPP5, CD164, DCTPP1, CORO7, TLR7, ARMCX2, GPR18, GPR174, PSMG3, MAX, CD8B, PSPH, ITGB3, MRPL51, GNA11, NDUFS8, NDUFS6, IMP3, TMEM163, DDOST, EDEM3, H2BC21, PLOD2, SVBP, TM7SF3, SERPINI1, ARHGAP32, LPGAT1, NAA60, NDUFAF4, ETS1, EDEM2, EPHB2, NME3, WFS1, SERP1, ADORA3, NXPE3, ATM, DDX51, KRTCAP2, CARMIL1, POLR3B, RPL31, PNCK, LSM6, AGA, TIGIT, P2RY13, ELOB, OSTM1, EYA1, CCDC32, TMEM138, APBA1, SSR2, B3GNT8, SLC29A3, DPM3, SPCS1, ADK, SLA2, PTPN6, RASAL3, CREB3L2, FIS1, HIVEP3, TAPT1, BHLHA15, S100A8, CXCR3, RPGRIP1, SNX18, ORAI3, MORN2, GAPT, CNP, ZCCHC18, SMR3A, FAM117A, LDHB, JPT1, RBM38, GRIA3, NDUFAF1, IPO9, TIMCC, CLPB, SNX29, DMAC2, TIMM10, ZCCHC24, PAFAH1B3, NEMP2, SASH3, ANKMY2, DNAJC19, DYRK3, ZC3H12B, SH2B2, ADI1, LEPROTL1, KLHL6, RHOH, PRDM15, GEMIN8, FAM3C, PPIF, RAB6B, GBF1, CHDH, ATP2A1, MRPL22, PTPRCAP, CCPG1, TMEM231, CD300LF, DERL1, TNNI2, SLF1, SLC49A4, TMCO1, XRCC6, PARN, TXNDC11, SSBP1, SLC9A7, ARPC5L, GIMAP6, NUCB2, PPM1L, PADI2, XKRX, SIT1, JADE1, PACSIN1, RGS18, THUMPD3, CLCN5, GIMAP5, DNAJC13, IL17RB, FBXO47, FKBP2, PIK3AP1, CD79B, SMIM7, CD4, TMEM203, UQCR11, DNAJC9, BOLA1, TCF4, HAAO, RELL1, CACNA1D, BST2, KYNU, ALG2, MAN2A2, RILPL1, RIPOR2, MVB12A, ETNK1, PDE7A, CNPY2, PGLS, CD38, PEX2, PLEKHM3, CDK20, SLC44A2, MRPS34, DUSP9, TOMM5, WARS2, RAB33B, TMEM60, SSNA1, LEFTY1, TRAPPC4, NUDT16, TMEM50A, CCR9, DCAF1, FOXR1, FGGY, PML, SLAMF9, CD37, ATP1B1, ABLIM1, TMCO6, PGAM2, SLC25A53, MRPS12, SRL, CYB561A3, CAMP, NPC1, KLHL42, CARD11, RPIA, RALGPS2, AGTRAP, EBPL, PLXDC1, SCT, ST8SIA4, STAT2, BCL7A, UPB1, KHK, FUCA2, PPM1E, MINPP1, ARID3A, KBTBD11, DCTN6, KDR, SSR4, NCEH1, NAA38, STAMBPL1, ACSL1, PDCD2, PDPK1, MYH13, JAKMIP1, ADAM11, DDR1, LAG3, RAC2, SURF4, SH2D3C, EEPD1, CDS1, SPIB, RTN4IP1, TSPAN13, TOR2A, RPP40, GTF2I, RNF220, CD96, HS3ST1, TRAM1, PIR, LAMTOR2, HERC3, MRPL36, SLAIN1, SLC12A6, FAM174A, TMC8, CHST15, PAQR5, ZFP1, MAP3K19, TMEM86A, PTCH1, EMP3, SRP9, ABHD6, KMO, ARV1, TMEM63A, ABHD17A, SLC30A5, IFT38, SEMA4B, PTP4A3, SLC35A4, LRP8, METTL4, HAVCR1, SELL, PIM2, NDUFA2, ALS2, GPR155, GPR171, BLOC1S2, GOLM1, RAB27A, JAML, PKIG, PIGH, PRKCA, SPNS3, AFF3, SLC25A12, TET1, TMED3, MGAT1, ZNRD2, CDH5, TLR9, LY6K, RIOX2, ABHD17B, GCOM1, SMIM11, SSR1, S100A9, RHBDF2, LYRM4, TRRAP, POLR1H, KLK1, LGALS4, MCTP2, TUBGCP5, LTB, SLC39A14, GTF3C6, CLEC12A, CD7, MGST2, NXPE2, CARD6, MRPL52, FOXRED2, ALKAL1, PTPRS, MAN1C1, ECH1, GIMAP1, TMEM221, LGALS1, SLC41A2, ABCA5, IRF8, CXXC5, GRHPR, BCR, PLD4, LIFR, PIK3IP1, ATP5F1E, CDK5RAP3, ATP2A3, PRPS2, MTIF2, RALGPS1, RDH14, PRR5, GATD1, RNF122, F8A1, POLD2, NDUFAF3, FGFR1OP2, IFNAR2, P2RY14, KLRD1, CROT, SMS, DPY19L3, ENPP4, ANTKMT, RGP1, RTN4RL1, ACSF2, BLCAP, ZDHHC13, SPCS3, IFI44, COMMD5, GPRASP3, TYW2, CDC14B, IKZF3, NUDT14, CTSL, TREML2, ACYP1, COPS4, POLR2L, NUDT19, CYTH4, RUNX2, LY6S, CLEC10A, MCEE, RTL6, TNFAIP8, BSCL2, CEP41, TMEM219, CCR5, TSPYL4, TRAPPC2L, HPSE, REXO2, DNTT, L3MBTL3, NEK1, CORO2A, ERC1, BTRC, LYNX1, IKZF1, MT-ND3, GPM6B, TFRC, PRKAG2, RNASE6, NXPE1, HHEX, LAIR1, PPDPF, BPIFA2, PLTP, C8A, CTSO, GRAP, PHLPP2, SATB1, B3GALT5, SLAMF6, SPCS2, RNASEK, RFESD, RAI2, SRD5A3, BET1, IRF7, SGCB, SPIN1, DHDDS, TXNDC5, GRM8, SCRN1, LY6G5B, RHOBTB2, HES6, TCF12, CETN2, ROMO1, SFXN1, PDZD4, CALHM2, RND3, EXOSC4, LTN1, CD300C, LY6D, USP11, HDDC3, FCRLA, GNE, RAD9B, TBXA2R, JAGN1, CREB3, CISD1, POLR2H, TEX2, RPS6KA1, ADPGK, TMEM229B, FYN, NOTCH1, RBX1, ARHGEF10, COBLL1, PTAR1, ABHD15, SYNE2, CEP192, COX6A2, TRAPPC5, CTSW, SLCO4A1, ERMAP, CRACR2A, BTD, HSD11B1, CIB1, SRGAP3, GALK1, S1PR4, OBSCN, IKBIP, COA3, DAD1, CALCOCO1

Column: mmc1.xlsx-Murine_tissue_spec_SIG-CLN_XCR1__migDC
Caption: Supplementary material
Genes (116): ITK, PTPN21, CMTM6, TMBIM4, ARHGAP8, GPC1, PPP3CC, PSMD11, CAND1, PSMC5, ESAM, NSFL1C, JOSD1, IL4R, ABHD16A, ITM2C, NPLOC4, BCL9, RRAGD, INF2, EML6, DSCAML1, TBC1D14, HP1BP3, GPR157, PDGFA, PRCC, NPR1, LAPTM4B, ENDOD1, TXN, UST, KLF3, TNFRSF4, GCLC, DNAJA2, TXNDC17, SLC18A1, IDI2, KCTD9, NMT1, MICALL1, RAB13, CFAP184, RAB22A, PBX1, TAGLN2, IQCB1, PSMC4, SAMD4B, DOCK9, DAAM1, ATMIN, HSD3B7, KCNN1, CABLES2, NUP62, AIDA, BST1, ETF1, ZNF318, RHOC, IL12B, SCPEP1, TCF3, BRCA1, SLC25A4, EIF2S2, COLQ, NFKBIB, CD3G, ING2, DHRS11, F11R, NXN, CPTP, GPR33, GALNT7, AUP1, GTPBP4, CHD7, GYG1, EML5, STYX, WARS1, ARHGEF12, YES1, PYGL, PLEKHM2, RAB23, PLAT, SLC44A1, SP140, PRKCQ, CENPN, SRC, JAG1, ZWINT, P3H1, GYS1, CLIP1, KIF26B, TOR1AIP2, EBI3, AP3M2, LZTS2, VCP, NCOA7, SUV39H2, STOML1, GLCCI1, DGKK, SLC60A1, SPRR4, FCHO1, TTC39A

Column: mmc1.xlsx-Murine_tissue_spec_SIG-CLN_XCR1__LT-DC
Caption: Supplementary material
Genes (96): CYB5R1, TXNDC15, WDFY4, ITGAE, KIF23, IL12B, ILDR1, IFNLR1, MORN1, ARRB1, PDE1B, FNBP1, HPS4, GUSB, PTPN7, CNR2, UNC119, SLAMF8, HTR7, TLR3, GPR33, ALMS1, GRAMD2A, MYO9A, CCSER1, PDIA5, KCTD14, RASGRP4, FNDC5, FAM149A, ASS1, KIF2C, CEP70, ATP6V0A2, FHAD1, CLTRN, COPG2, PPEF2, NCAPG, EXTL3, MKI67, AIF1, CENPE, FANCA, FFAR4, CAMK1D, ECE1, SNX22, XCR1, ITPRIPL1, RAB43, GCSAM, PTPN18, LRRK2, KIT, P3H2, PROCR, MCTP1, FNDC7, ITGA8, ANXA6, PLEKHA5, MLLT3, RNF144B, LRRC18, ANPEP, INPP5D, FUCA1, ADRB2, IGF2R, ASB2, CLNK, PLCE1, BST1, TTC39A, TTLL4, EEFSEC, CEP55, ARSB, TRPM2, DBN1, SH3PXD2B, ST3GAL5, CDK14, NOTCH4, PPT1, PIK3CB, BTLA, NAAA, CXCL9, SULT1A1, ARFGEF1, NEURL1B, EEF1B2, CLEC1A, SDAD1

Column: mmc1.xlsx-Murine_tissue_spec_SIG-CLN_CD11b__migDC
Caption: Supplementary material
Genes (126): CCL17, SLC7A7, SOD3, HAUS8, AHCYL2, UBE2QL1, CNN3, VOPP1, PTCHD1, CETN3, DENND2B, NUP93, ST8SIA6, NCK1, FAM32A, ADAM22, DLG1, KLF8, IAH1, CNN2, CHST11, SLC25A35, HTRA1, CASP1, AK2, EFNB2, APIP, DHX57, IFT57, FUNDC2, ADAP1, FUT4, FRYL, RPSA, TNFSF4, DZIP3, SCUBE3, SLC7A11, CASTOR2, DEPDC7, DPP10, PTCD2, ATXN7L1, NOSTRIN, PDE3B, IFIH1, CYP51A1, RAI14, DPP4, MRPS27, CXCL13, FBXO46, TES, CHAC2, H3C4, GCA, CRYAA, FGL2, SLC44A5, GALNT12, LAMTOR5, LDAF1, IL2RA, TRIM43, SCN2B, GSTO1, EHF, NHLRC2, LPCAT1, SPTLC1, PLK2, MMP7, LXN, DNAH3, ZDHHC6, BHLHE40, NMI, NRP2, PNKD, PHF11, TMEM120B, AQP9, TBC1D1, LOXL3, VAMP8, IL4I1, CD274, SCN2A, NR1I4, CDC42EP3, ETFDH, SNRNP27, TXNDC12, GBF1, SH2D4A, CCR6, SPR, EID3, ALDH1A2, PRELID2, FOXH1, S100A4, PLA2G4F, TMTC2, ATP10D, APPL1, CALCRL, FABP5, PRDM1, RASGRP1, LY96, STXBP6, FXYD2, VBP1, MED30, GRPR, CADM3, DAO, CASK, PDCD1LG2, VCAM1, PRAMEF8, ZFAND4, SPIC, SULF2, GPR183

Column: mmc1.xlsx-Murine_tissue_spec_SIG-CLN_CD11b__LT-DC
Caption: Supplementary material
Genes (44): FUT7, IL6R, GARIN4, PTF1A, SULF2, MMP12, AXL, CANX, REM1, PTPRO, IL6ST, TBX21, EGR2, NFAM1, CD22, PDCD1LG2, PPP1R14A, FRYL, TENT5A, SIRPA, PPP1R12C, STARD9, TMEM150B, DAGLB, ADGRE1, HDAC5, CADM3, CEBPA, DPP10, KLF4, ATF3, CFAP263, RASGRP1, CASS4, CDAN1, NCSTN, OTULINL, ARHGEF18, ATP6V0D1, MARVELD1, NAB2, LMO4, CSF1R, DNMT3A

Column: mmc1.xlsx-Murine_tissue_spec_SIG-SK_LC
Caption: Supplementary material
Genes (638): DNAJB1, BNIPL, AHNAK2, CRISP3, CIMIP2B, FOXN1, PAK3, PLPP1, MOXD1, PIP5K1A, CLCA2, RASSF9, CDC42EP1, CBARP, PLA2G2F, ALDH3B2, CCDC3, SACK1H, ACAD9, NEURL3, TLCD3A, IL18, CAPSL, BCL2L15, CKAP4, CLDN4, LIMK2, AADACL2, XRCC5, KRT77, MYO1D, EMP1, GGCT, SCRN3, PDZK1IP1, PKP1, ECHDC2, GJB5, FOXQ1, HLF, GJA1, MPP7, IL22RA1, MSX2, KRT15, PLPP2, IGFBP3, RHOD, CNKSR1, TMEM54, FERMT1, RABGGTB, DSP, LIPG, ITPKC, NCS1, RAPGEF5, FGFR3, SLC1A4, ITGB6, DOK3, EIF2B2, LYPD3, MMP14, MID2, SLC19A2, RIPK4, KIAA1217, PPP2CB, SCP2, EPS8L2, SCEL, TUFT1, EPHB6, SLC44A4, NBEA, ADGRG1, BMP2, CD207, SLC16A14, MMP9, ATP1B2, PTGES, FABP6, PLSCR4, AGO2, HAPLN3, ACOT1, CD9, KAZALD1, MALL, ZDHHC2, OVOL1, MARVELD2, CDC42EP5, NHSL1, RNF103, MUC15, CCND2, NDEL1, AFDN, SH3RF2, CCL20, CDH3, PRKD2, TMEM26, BPIFC, ALPK2, SLC6A4, EPCAM, SLCO2A1, ABCG2, KANK1, ESRP2, SERPINB5, VLDLR, CNOT12, PLK3, SDC4, LGALS7, ZFP57, ASTL, ARL4D, SLC9D1, ACP3, LMNA, P2RX2, LRP4, ANKRD22, HACD2, CTPS1, PKNOX1, CD109, POU2F3, LRIG3, CWH43, ORM1, TPI1, TPBG, ZBTB25, FGF13, NCKAP1, TSPAN8, USP2, ANKRD17, SERPIND1, PRKCB, SNAI2, GNA14, TMEM45B, ITPR3, STXBP5L, PCDH1, DSC1, DHX32, PKP3, DMKN, SCD, MAP2, CRIP2, CTTN, RANGAP1, IFRD1, CXADR, HAS2, GADL1, EFNA3, SLC5A1, GJB3, CLIP4, FXYD3, GFOD1, CLEC4F, TXNRD3, EEIG1, LY6G6C, NIBAN2, ESRP1, TAF4B, TMEFF1, ZNF496, TJP2, RORA, TACSTD2, SPRR1B, EMP2, ENDOU, IL20RA, STAC, SLC35F2, NEO1, SDCBP2, LPAR3, POF1B, MBOAT2, DGAT1, GATA3, CHAC1, LAMC2, FOSL1, RAB25, NT5DC3, DSG3, MYO19, ELMO3, PRKCI, ACAD11, FAT2, PTGS1, WLS, DLG5, SNX20, FRK, OPLAH, SERF1A, CYP39A1, PLPBP, TNFRSF19, KLRC1, ATP8B1, SERPINB12, CD82, ACSBG1, MICAL2, F2RL1, AFAP1L2, SERTAD4, PSAPL1, S100A14, ITGA6, FUT2, ENTREP1, BBOX1, KCTD1, RAB18, SLC24A3, MAL2, TGM3, IL22RA2, IL33, DSC3, ITGA3, SLCO3A1, NR4A3, MFAP3L, MYC, PTK7, RAPGEFL1, UTY, RNF208, LRBA, ID1, HYAL1, UNC5B, IL34, MGLL, CLIC3, ACOT6, PAWR, CCN1, GSTM2, HS6ST1, ART4, MSMO1, TSPAN9, DLG2, GRHL3, MEPCE, LMO7, GCAT, PSTPIP2, GLB1L2, LATS2, CST6, PLEK2, DARS2, ATP6V0A4, MAFF, PTPN14, OAT, RHOF, FXR2, SNAP47, HNRNPLL, ANXA8, DIP2C, CFAP57, KRT24, ACKR4, POPDC3, P2RY10, FGFR2, TMPRSS4, NPBWR1, SPINT1, WNT9A, SACK1B, DDB1, EPHA2, TUBA4A, NINL, TPST2, GCNT2, ACER1, CARD9, AMD1, CD72, HSPB8, STIM1, ARIH2, KRT14, LMBR1, PTPN13, SCIN, SMAD7, IMPDH1, SLC6A14, ANO1, MYO10, DEFB1, ADARB1, MTHFR, CLDN1, CCR4, TLCD1, SACK1G, RASL11B, NGF, LYPD6B, GPR55, KDM2B, CDH17, GCH1, GPR87, SLC3A2, DENND2C, WDR47, LHFPL1, WSB2, TRIB2, MLF1, ST14, THEM5, SH3YL1, HPGDS, SESN2, TXNRD1, FHIP1A, BBS9, TMEM40, ADH1A, PHYHIP, MYO1B, ADH7, EPHA4, CDC50B, CAPNS2, KRTDAP, KRT16, LIN54, LGR4, SLC68A1, HAL, SQLE, UTP4, ABHD14B, LAMB3, PERP, MFSD2A, UBALD1, IL1R2, CXCL2, ABCA12, EPHX3, PROM2, CREM, GSTA1, LYSMD1, ROBO1, GOT1, YAP1, CAVIN3, PCDH7, EDIL3, BNC1, KRT5, SLC6A9, MYO6, NFIB, HSD17B4, ITGA2, AQP3, NIPAL2, RNASE1, SPTLC3, PGF, SLC39A6, MAGOH, DSG2, HSPA1A, PKP4, ACSL5, STK17B, CTNNAL1, AJUBA, SEC14L2, SLC16A9, ATP9A, ARHGEF5, SLC2A5, CDCP1, SLC27A2, RNF217, SLC16A1, CYB561, TMEM41B, CRABP2, GK5, IL20RB, EEF1E1, ANAPC2, RDH12, RPS6KA2, FAM135A, EFNA1, MMP3, MACROD2, DMPK, GUCA2A, SCN3A, SPINK5, S100A16, YOD1, NLRP3, PDLIM7, NAALADL2, RNF39, TMEM234, ZYG11B, TAMALIN, STARD10, RNF24, BAIAP2, MMP10, ABCC4, ALOXE3, TBC1D25, PFKFB2, NDFIP2, ADGRF4, ISY1, PPP1R13L, GABBR1, HSPB1, JMY, MCC, NDRG1, KYAT3, PARD6B, SERPINB2, HSPA2, EHD2, TNS4, DUSP16, EFNA5, OSBP2, SDR16C5, SLITRK6, COL17A1, NOX1, SERPINB7, GSTA2, GPT, DPYSL2, CRIM1, GRHL1, RAB14, BMPR1A, GCK, EPGN, CRLF1, ALOX12, KRT17, ITGB4, ELOVL4, TLX1, SLC25A33, SMOX, LRATD1, CACNB2, KRTAP3-2, COQ10B, FAM110C, ARL4A, ERBB2, DLL1, FGFBP1, CRISP1, GEM, DDX3Y, KIF21A, SLC36A2, KPNA1, TMEM45A, CECR2, PARD6G, CAP2, APOC1, LTC4S, LARGE2, GNAI1, STARD4, VIPR1, WWTR1, BAIAP2L1, TUBB4B, POLG, ATP6V0D1, ADAMTS1, TCP11L2, BTBD1, KRT1, LGR6, TFIP11, RYK, WNK2, HCAR2, TNKS, TJP1, DNAL1, FCRLB, KRT2, GDPD2, PANK2, TCAF2, GRHL2, NOD2, P4HA1, ACOX1, PALMD, PLA2G5, PHOSPHO1, CDK18, ASNS, OCLN, SPRY1, PPP1R14C, TRPC1, RARRES1, DAPL1, TXNDC12, CELSR1, KRT10, CHL1, SLC12A2, ADRA1A, SUCNR1, CLCA1, PLXNA2, SUSD2, PFKFB4, ADGRL2, INSIG2, TAF13, MFSD6, KLK11, SEMA5A, SEMA3D, JMJD4, LAMA3, ANTXR2, TRIM29, SERINC2, IL1RAP, TST, DGAT2, FZD6, CTNND2, KCNK5, CALML3, HINFP, GPR4, EXPH5, DUSP8, SULT2B1, FGF11, BPNT1, KLHDC3, FAM81A, UBE2E2, RTN2, SLC25A25, ABHD5, POLR3G, TTC39C, MEGF9, OCIAD2, DGKH, ARRDC4, TTC9, EPPK1, ALOX5, CHIT1, UNC45A, ERRFI1, CAV1, HOOK1, SBSN, SSX2IP, TCEA3, MT4, ACTR1B, PPL, RTN1, TSPAN7, ABHD12B, IL23A, MAFK, CERS3, IGFLR1, ZNF750, CAMKK1, ANXA11, KLF5, LIPM, GSDME, EPHB4, UCK2, EPRS1, PYY, SFN, RRP9, SLC2A12, SDC1, MESP2, SLC15A3, BLZF1, IRF6

Column: mmc1.xlsx-Murine_tissue_spec_SIG-CLN_migLC
Caption: Supplementary material
Genes (68): AHRR, SLC1A4, P2RX2, NAF1, SPNS2, TTC12, TCAF2, ADRA1A, OCLN, KLHL38, SESN2, NDRG4, CADM2, SNAP91, FAT1, PKP2, DSG2, PROX1, ADM2, IDO2, ZKSCAN3, CNTNAP1, KIAA1217, BMPR1A, ENTREP1, APBB2, DENND4A, HOOK1, THRB, DMXL2, FAM78B, SEC14L2, PCDH7, ICA1, SCRN3, FHIP1A, PLEK2, ATP8B1, GBF1, PAM, NLRP10, RPS6KA5, IGSF3, TCAF1, EPCAM, TCERG1L, TMEM45B, ATF7IP2, MID2, NPY1R, COBL, NR3C2, RAPGEF5, ST14, HAS2, TIPE3, DLG5, TJP1, MAP2, PXDN, SQLE, MAB21L1, STAU2, NBEA, AXIN2, STXBP5L, DNAL1, FAM135A

Column: mmc1.xlsx-Murine_tissue_spec_SIG-SK_cMo
Caption: Supplementary material
Genes (54): SAXO6, FPR3, ITCH, GAB1, SLC16A3, POU2F2, APOC2, FGF7, CANX, CC2D1B, ACE, DLG1, DDX28, EMILIN2, MTERF3, CIC, RNF220, HP, MGST1, HOPX, PLOD3, ETHE1, GCSH, ECT2L, HIF1A, ARHGEF37, PKM, FMO1, PRDM2, SMPDL3A, ANAPC1, CDC42EP2, MSRB1, RRP1B, GSR, NOX4, HMCN1, FPR1, HP1BP3, LST1, SGMS2, CD177, GBF1, ISG20L2, MMP8, PADI4, FABP7, VCAN, PLCB1, CSRP2, OAS3, ISG20, TMEM51, TMEM38B

Column: mmc1.xlsx-Murine_tissue_spec_SIG-SK_Mac
Caption: Supplementary material
Genes (156): ARHGAP10, SLC14A1, SLC6A8, C1QC, TRPV4, TLR4, GPRC5B, TREM2, MTMR10, MTIF2, SNX2, NID2, LYVE1, CFH, MRC1, PDGFC, MS4A14, CLEC5A, FER, CP, FOLR2, RAB11FIP5, ADAP2, TMOD1, P2RY12, C2, TANC2, CPA3, PEG10, NFXL1, HMOX1, SLC17A5, CD33, GNA12, PLA2G15, ENPP1, EDNRB, SLCO2B1, ABCC3, AQP1, NRP1, PRUNE2, ETV5, POGLUT3, NR1D1, TBL3, IFIT1, C3AR1, DDX60, NHLRC3, SORBS3, C5AR1, CCL3, C1QA, C1QB, HRH1, CNRIP1, GNAT3, GDF15, ATP6V0D2, CD300LB, GDPD1, MCOLN2, DAB2, TFEC, SLC40A1, IGFBP4, APPL2, CCDC134, STAB1, A4GALT, GPR34, CMA1, SELENBP1, CABLES1, XPO7, AGMO, TM4SF19, FRMD4B, DSE, WWP1, STARD8, RUSC2, NME4, VSIG4, ALDH7A1, ETV1, TMEM165, RAB20, FABP3, TSPAN4, SIGLEC1, PMP22, KCTD6, ADAMTSL5, CCL8, TNFRSF17, HGSNAT, F13A1, C1QTNF1, SLC28A2, BANK1, CORO2B, SLC13A3, CCL7, DNM1, CMBL, SESN1, PSD3, SLC7A8, MAFB, TLR5, GAS6, ENPEP, TMEM37, COLEC12, SEMA6A, SLC38A6, CCL24, OPHN1, IGF1, RASA1, MERTK, CLN8, B3GNT3, CCL2, LRP6, PLOD1, SERPINB8, PROS1, LILRA5, NAGLU, PF4, CEMIP2, C4B, GLUL, SELENOP, TGFBR2, STXBP5, MAF, ITGA9, P2RX7, CCL4, TPCN1, CIC, RAB3IL1, SCAMP5, SAP30, FEZ2, CMKLR1, MFSD11, PIGZ, MS4A7, RNASE4, REPS2, PPBP

Column: mmc1.xlsx-Murine_tissue_spec_SIG-SP_pDC
Caption: Supplementary material
Genes (752): FKBP2, RNF122, MSMO1, SLC36A4, KLHL42, PGM3, SCPEP1, SCD5, CCDC134, KBTBD11, TRMT2B, ATG5, CYB5D1, RAB6B, CARD6, ABLIM1, PML, ABHD17B, LY6G5B, ELL2, GK5, ARMCX6, SRPK2, EGFR, ZDHHC13, PDZD8, COBLL1, N4BP3, RFTN1, ACY1, PIP5K1C, ADI1, FGGY, COPS6, TAGLN2, PTPRCAP, RELL1, KLK1, RTL6, DDB1, SERPINC1, METTL4, ANKRD28, ARV1, SLC30A5, ALS2, PINK1, FCHO1, CD180, ATP2A3, SPTY2D1, PAQR5, NIBAN3, GTF2I, SPEF2, POLD2, CYTH4, PPCDC, KMO, TMEM221, DDOST, SLC38A1, RPGRIP1, SLC35A4, PIM2, SLCO4A1, FCRLA, ZHX3, YBX3, BACH2, MCTP2, RABL3, CRACR2A, CXXC5, MYH13, PSMB2, SOCS3, PPIF, DUSP9, SCRN1, TAPT1, ERMAP, SYTL1, AP1M2, NAXE, CD8B, POLR2D, PKIG, CHRNB1, HBS1L, BST2, TET1, SQLE, CEP57, RAB11FIP2, GTPBP10, RILPL1, TBL1X, SNU13, IFNAR1, MED27, GRM8, CERS4, NDUFA1, RNF187, AS3MT, CXCR3, CYB561A3, HGH1, SNX18, SLC41A2, NDUFV1, ACSL4, GRIA3, TSPYL4, PELI2, TBCEL, RANBP17, ABCC1, PSMD9, GIMAP1, RPL31, NPRL3, SIK1, HM13, ABHD6, RGP1, TAF9B, AKIP1, CORO7, SLAMF9, COMMD3, STOML1, BLCAP, CACNA1D, TRMT2A, RASL11B, EEPD1, SLC29A3, BHLHA15, TUBGCP5, MAFK, LEPROTL1, PSAT1, PRPS2, HUWE1, DCTN6, PMVK, FAM117A, OTUD6B, NUDT19, KCTD18, TCF12, FEN1, RALGPS1, ZFP1, CALCOCO1, NOTCH1, L3MBTL2, WFS1, GLCCI1, LIFR, PAICS, LRCH1, PPM1A, SLC25A12, SLC35E2B, CNP, SPIN1, CLPB, CEP192, TXNDC5, ABHD15, IGF1R, TOP1MT, POLDIP2, DENND5B, FAM3C, MAML2, MED22, ERGIC3, SLC27A1, ERGIC1, SEMA4B, SCAMP4, CHDH, NPC1, ZXDA, NDUFS3, ANAPC5, JAML, NUDCD3, B3GALT5, TMEM234, PRMT5, KDR, FADS2, HMGN3, EYA1, RNF220, RDH11, SERP1, TRAF4, IQCB1, SERPINI1, RAB33B, ECH1, DAG1, HERPUD1, GNB4, CTBP1, TRIM24, AFF3, SERPINH1, SPNS3, POLR3H, RHOBTB2, HIP1R, PLXDC1, TMED3, MTSS1, STOX2, LGALS4, INSIG1, XKRX, PRR5, SLAMF6, MRPL37, ECI2, ALKAL1, RIOX2, SLC9A1, POLD1, HP1BP3, FASTKD4, ZDHHC14, RASAL3, PRKCA, ITGB3, GPR155, SLC66A3, DNTT, CACNA1E, GRAP, SLC39A11, HIBADH, SCAP, NDUFC1, SKP1, NAV2, ELOVL6, FANCD2, SLC35B1, MRPL24, SPINT2, RABGAP1L, GAPT, BCKDK, SC5D, IDI1, UXT, POP4, GSTZ1, HMGCS2, PYCR2, APC, GNAS, SMS, SLF1, RDH12, CDKN2C, EMC3, SEMA7A, TCF4, CD96, ATP5F1D, HS3ST3A1, CCL4, LAIR1, ARL2BP, IRF8, NNT, PXYLP1, FN3KRP, FGFR1, GPM6B, TRAM1, CARMIL1, TTLL12, GIMAP5, ARHGEF6, HS3ST1, ABCA5, CIRBP, TCEAL8, PEPD, CNOT7, IL17RB, ATP5MC2, TOR2A, WDR13, TRABD, ID3, YIPF5, OBSCN, BLOC1S1, CHST3, IPO9, ANGPTL7, CLCN5, CDH5, FHIT, FAM185A, PDPK1, MAGOH, IFT38, LCA5, AGTRAP, RILPL2, FBXW7, ATP2A1, STAMBPL1, EPHA2, JPT1, BCKDHA, MEF2C, LRRC28, IGSF9, HSD17B7, MGAT1, S1PR4, TRAPPC5, IL7R, SLC30A4, MRPS26, VEGFC, MBTPS2, LMF2, WARS2, JKAMP, INTS1, TBXA2R, FBXL4, BSCL2, LSS, SLC44A1, CD300C, HAUS3, COPG1, SNX29, AMFR, POLR2L, DCAF1, STT3B, ERBB3, COPS3, BCL7C, PLTP, FKTN, SEC11C, DAD1, MED24, TMED9, TMEM147, COMMD6, ANKRD27, NCKIPSD, MRPS6, ANKS3, BLNK, ELMOD2, SRGAP3, PRRG4, HOXA5, HDAC10, NXF1, ACAP1, SLC25A23, NR2C2AP, BCL7A, TMEM218, ADK, PLEKHM3, LY6S, OTUD7B, TRAF3IP2, RAB3GAP1, APOD, SFT2D2, ARMCX2, SERINC5, SACK1F, NFRKB, ALDOC, LGALS1, PDE7A, IL36R, KHK, HVCN1, RCC2, SETD7, VPS13A, CD28, NDUFS7, TMX4, PPP1R16B, PTP4A3, PMEPA1, EMP3, PSMB6, IKZF3, ZRANB1, FYN, TMEM9, CTSE, RBM15B, TEX2, JADE1, SDC4, SPCS3, NET1, CNPY2, GALK1, CTSO, IL9R, ANKRD10, AP3M2, GNG12, TMEM163, PTAFR, PTPRF, ABHD17A, CIBAR1, MXD4, SH2B2, RTN4RL1, CREB3, PRDM2, PRODH, L3MBTL3, PHLPP2, CDH1, RPTOR, GRHPR, TMEM203, GPN3, CDC14B, CIB1, TFRC, AHI1, PACSIN1, VARS1, FRYL, KRTCAP2, PPM1L, ORAI3, SZT2, ATPAF1, PGLS, GATAD1, GIMAP6, RMND5B, TBC1D7, MPG, MAN1C1, INPP5K, DDN, BTBD3, DHCR7, ALG2, ANKIB1, MCTS2, SLC7A5, GPR174, LYNX1, COX6C, SMIM7, PLXDC2, DYNLRB1, CORO2A, FBXO48, MGST2, NT5M, PSPH, GEMIN8, FAM124B, PLS3, SIT1, DPM2, RAD9B, SEC24D, HSDL1, AHDC1, OPN3, IRF2BP2, SLC7A6, NUCB2, ADIPOR2, SSR2, ATP1B1, EEF1AKMT1, SPCS1, APBB2, BCR, ETS1, PTPN4, RBBP6, PDZD4, NME3, DNAJC19, MED16, PLXNA2, XRCC6, CDS1, KDM4B, CHCHD3, TMEM214, CD200, ORAI2, ADAM11, PIR, REXO2, PARN, SURF4, SNX9, DCAF4, FGFR1OP2, CTSW, FDFT1, CBX4, ZDHHC4, TLCD2, CD47, CAPN5, RALGPS2, STT3A, HAAO, RPP40, SEMA4C, SYS1, SLC25A53, HIVEP1, FOXR1, CDK5RAP3, SPATA13, RAB3IP, ATP8B2, EDEM2, DNAJC13, OSBPL5, BOLA3, VPS39, DGKD, ST3GAL6, GNA11, LAG3, ZNF496, RAI2, GEM, ADPGK, PGAM2, NCALD, LRP8, USP20, NUDT14, COPS4, SSBP2, HHAT, MVB12A, BCL11A, MPC1, TSC22D1, PDZD11, IZUMO4, RUNX2, VPS37A, SVBP, TEX261, BTD, DDX51, PAFAH1B3, ARFGEF2, MRPL52, UPB1, ECD, ATP2B4, QSOX1, KLHL6, ZCCHC18, FBXO17, DAP, CD37, CSRNP1, SETBP1, MED10, RGS18, SH2B1, C8A, EBPL, ATM, ST8SIA4, TRIB1, PTCH1, HELQ, MRPL23, MIER3, MYB, CARD11, FAM110A, NDUFB6, SESN3, CDK2AP1, MAN2A2, ANAPC1, RPS6KA1, PIK3IP1, DTX3, NENF, SLC39A14, MSMP, HSD11B1, EPHB2, RNASEK, HAVCR1, BET1, H2BC21, LAT2, CARHSP1, HIVEP3, GPR171, PEX19, KYNU, SNRNP25, IFI44, HAUS7, LANCL1, UFC1, CCR9, NEK1, METTL1, NEMP2, SNAPIN, TRIM23, SPIB, GPR162, ADAMTS6, VEGFD, PLAUR, CLYBL, SH3BP4, TKFC, SRL, HDAC5, SRPK3, RNASE6, NOTCH3, CLEC10A, PPP3CC, DHX37, LEFTY1, TMCO6, IKZF2, ZDHHC8, CTSL, SLA2, IFT27, STK38L, CD72, CD69, TCEAL9, CNBP, LGR5, PLRG1, GPR52, MANEA, COX8A, FADS3, PTPRS, ZC3H12B, TMEM229B, PHGDH, GNE, NCKAP1, CCR5, YARS1, AACS, DLL4, PTBP1, PPP1R14B, INTS7, ZC3H12C, USP11, ERCC5, MED31, CIB2, MAP4K2, FDPS, IFT20, GBF1, EIF5, TRAPPC2L, BTRC, ZDHHC15, LY6D, HDDC2, PLOD2, ABHD2, GCOM1, CENPQ, HS3ST3B1, RFK, SPCS2, NUDT16, RAI1, BLOC1S5, CETN2, KDM1B, DGKE, DTX2, CHST15, MAP3K19, HMGCS1, NCDN, SEC61A1, DLL1, OSTM1, PHF5A, CARNS1, SLC49A4, RAD54L2, FOXRED2, PTAR1, DHCR24, CLCN6, DCUN1D4, CLEC4G, MPND, MLLT11, GPRASP2, PNCK, PPM1E, QDPR, BTG3, SSR3, FBXO8, CARMIL2, TLR9, RGS7BP, JAKMIP1, QPCTL, MPHOSPH6, CYP51A1

Column: mmc1.xlsx-Murine_tissue_spec_SIG-SP_XCR1__LT-DC
Caption: Supplementary material
Genes (209): INPP1, GOT2, IFNLR1, EEFSEC, ITPRIPL2, TXNDC17, RGS10, CDKL5, PDE3B, ADAM19, PI4K2A, POLR1A, TXNDC15, SERPINB2, SEMA4F, ADGRF5, TSPOAP1, NR4A2, CXCL16, CD207, ATP5IF1, CKS1B, IL12B, FNDC7, TENT5C, NAALAD2, FAM149A, CCL22, PBX1, P3H2, OR4M1, SLAMF8, HTR7, MAP2K6, AP1B1, PCSK5, ITPRIPL1, MMP28, UBTD2, PLEKHN1, SERPINB8, LRRC1, ECE1, ZCCHC4, GCSAM, MS4A1, CD8A, DNMBP, EXTL3, CLNK, SYNRG, ITGA3, HAVCR2, FGD6, PROCR, DOCK6, CD36, ATP6V0A2, HASPIN, CD24, ASAP2, PSAP, FNBP1, DKK3, B3GNT5, ITGAE, UNC119B, STRIP2, SNX22, HELLS, DENR, TTLL4, FUCA1, SLC66A1, NAAA, MTMR4, CLIP2, SPP1, PFKFB3, ADCY6, XCR1, AP1S3, WDR91, MCTP1, ST3GAL5, SEPSECS, GP2, CHST11, NEURL1B, RALA, SLC71A1, OSBPL3, TSPAN33, NAA35, ARHGAP42, TM4SF5, SYNE1, GCLC, NABP1, ALMS1, GPR33, CDH23, BTLA, SLC8B1, HOMER2, ENDOD1, CD63, ARSB, NUP93, TMEFF1, BCL2L14, DENND1B, NUDT17, PDIA5, ASTL, GCA, FZD1, ESYT3, PPP1R11, RPS29, MRPL42, HUWE1, STRBP, LRRC40, LARP1B, MINDY3, CCR7, ARHGAP18, CST3, RPSA, ARHGEF40, LAPTM4B, NUDT9, EEF1B2, SLC22A5, FNIP2, PLCE1, PPFIBP1, CACNB3, TTC39A, MORN1, TMEM39A, FNBP1L, FARP2, PPA1, GRAMD2A, FFAR4, ADORA3, BCL2L11, RAB43, SRSF11, EIF2B2, GRAMD2B, CXCL9, DUSP2, LY75, SLCO3A1, SDAD1, CYP7B1, HABP4, GPR4, CLEC1A, FNDC5, CENPV, GUSB, ARHGAP22, TNFRSF4, PSMA1, NR4A3, CLEC9A, NOTCH4, ITGA8, CNR2, TMTC3, CCSER1, SERPINB9, NAGA, RBPJ, ARC, CBR3, PPT1, CLTRN, CLDN1, ILDR1, LTBP2, HEPACAM2, PPEF2, FMO5, SLC4A7, TLR3, POLG2, RPS12, ASPRV1, DBN1, PLEKHA5, STX17, GALNT7, SH3PXD2B, PSMB5, PTPN18, NLGN2, ARL6, DAPK1, PRELID2, SLC66A2, NCK2, HACD2, MPZL2, HINT1

Column: mmc1.xlsx-Murine_tissue_spec_SIG-SP_CD11b__LT-DC
Caption: Supplementary material
Genes (203): USP37, MINK1, TNFSF8, CCR6, LTB, LTA4H, CDCP1, DNAJC22, HIC1, KCNIP3, TOP2A, TIPIN, CD5, FFAR2, SHCBP1, SLC38A2, B4GALT6, E2F8, H2BC14, SEL1L3, MCM3, ESAM, LPP, KIF11, MELK, CCDC112, CD101, H2AC15, TMEM74, PRC1, ZWILCH, SLC6A12, KIF2C, CCNE2, DENND3, CYB5R3, DYNLT2B, MMP14, CASTOR1, CSNK1G3, SLC14A1, MYBL1, H2BC3, ROGDI, PTGER3, LMTK2, ECT2, S100PBP, LPAR1, RUNDC3B, HOXC4, FBXO5, TRIM37, TMOD2, SPC25, PPP1R14A, TSPAN2, STAP1, FFAR1, RRM2, PMAIP1, MAPK11, ST8SIA6, TLR5, FHL3, RTN1, PTGS2, MCM7, CCRL2, STAT4, GSTA3, BRIP1, CHST10, ESPL1, RGS12, HAUS8, MARVELD1, SLC44A5, H1-5, UBAC2, SLC8A2, NID1, TCF7, SPIRE1, STIL, ANLN, BARD1, TAGAP, SCN3A, ATAD2, RUNX3, CHKA, NUSAP1, SULF2, TANK, HECTD2, DTX1, PDCD1LG2, IFITM1, RRAS2, TMEM176B, SLC7A11, TUBB1, MALT1, IL31RA, PLXNC1, H2AC4, TBC1D4, S100A11, ESCO1, CCNF, IPO7, NLRP10, KCNK5, MREG, DHFR, ALCAM, F9, GRPR, PRKCB, RNF43, STK32C, FRMD5, ACOT7, USP6NL, NCAPH, BIN1, CEP63, SUCNR1, MCM4, MYO1E, CDHR3, DZIP1, OTULINL, PHTF2, LYSMD2, MYCBP2, MMP9, CD22, ST14, SUSD2, AFDN, SLC16A14, SMC2, MMP12, ELMO1, CHN2, UBE2E2, BUB1B, ZNF496, ITCH, DPP10, RAPGEF4, MDH2, GPR82, CDH17, PCYT1B, EHF, DSCAM, NCAPD2, RETREG1, CADM3, AEBP2, IL1R2, CR2, PTCHD1, ARHGAP6, SCEL, RFX5, NDC80, WDR76, FBRSL1, RAB18, PGLYRP2, TBX21, SATB1, MYO1B, AVPI1, REL, TLR1, ESCO2, MAD2L1, SLC46A3, CASS4, TM4SF19, SLC27A2, H3C1, MTBP, RRM1, SDHAF1, NEIL3, PTPN3, TMEM132C, RELB, NCAPG, ATAD5, TNIK, JAG1, IL12RB2, ADGRG5, IFT140, TMEM176A, TRIM59

Column: mmc1.xlsx-Murine_tissue_spec_SIG-BD_cMo
Caption: Supplementary material
Genes (424): ATRNL1, ABCB7, FN1, FMNL1, ACAA2, PSMA1, ANAPC1, CEACAM19, ABCC4, IP6K3, NXPE4, MX1, RPAIN, PI16, SQOR, ARHGAP26, RNF38, PIK3CA, C1GALT1C1, CIC, ENO1, TIPE2, CLEC4E, MRPL1, PARP9, MYD88, TMEM43, RAP2A, RASSF5, THBD, AGPS, IL13RA1, UGT1A9, ABCA7, WARS1, SVIL, PPP1R9B, RNPEP, NCF2, NTNG2, TMEM164, RAB44, GPX3, CX3CR1, LTB4R, ATP11A, MSN, SEC24B, SAMHD1, NCF4, FXYD5, MAP3K11, KCTD20, PDE7B, ANXA2, SPTLC2, FRY, LGALS9, RASSF3, PRKCE, ARL11, EP300, CCNC, ARL15, CCND3, OGFR, FLOT2, RASA3, DCK, LRRFIP2, STAT6, SAP30L, ATP6V1B2, INTS12, SAMSN1, CDK2AP2, SORL1, CD300LG, GBF1, ASPNAT, AUP1, IREB2, PXK, DNAH12, MORC3, GSR, TNFRSF1B, SERPINB10, CUX1, FAM20C, RASSF4, CASP4, ZNHIT1, LYL1, MIA3, GYG1, DTX3L, TKT, HOPX, BMPR2, DDX28, KRI1, RABIF, LMO4, BRPF1, PPP2R5C, RBKS, GPR15, TIAM2, CD93, P2RY1, RFX2, TBC1D1, TDRD7, IKBKB, ATF7, CCDC125, GDA, NMT1, PAQR3, TTC7A, DHRS11, USP3, STK38, PLCB3, OSM, P2RX1, KLHL12, GSTM3, PKM, CIRSR, RARA, TSPAN32, GSDMD, BRD7, GALNT9, KLHL2, STX11, FZD4, CCL2, DGKH, KDM7A, TRAF3IP3, IKBKE, ELF4, KLF3, XYLT1, PHF20L1, NIN, XPO7, VWA5A, LCN2, TPD52, MOCS1, FLOT1, TPPP3, NLRX1, MRPL33, CPT1A, PRTN3, UBE2L6, SLC16A3, ZFYVE9, TCOF1, CLEC5A, UTP14A, PLEKHF2, GPX4, CEP170, PGM1, OXR1, IL17RA, SMPDL3B, VCAN, ELMO2, WDR26, MYO1G, GDPD3, SMPDL3A, ARHGEF37, TMEM38B, WDR3, CAMKK2, PRDX5, GOLPH3L, RPE, POLB, FOXK1, CC2D1B, APAF1, CTDNEP1, MTUS1, SLC28A2, GRK5, BYSL, NDRG1, GLIPR2, SOCS6, GRAMD4, DDX41, PLEKHG3, CKAP4, TXNL4B, E2F2, PLCL2, SNRK, CSPP1, ENTPD7, B4GALT5, RNF217, CPSF7, ATRN, RHOU, CNNM4, FES, LILRA6, STAT5B, MID1IP1, OAS3, CHSY1, PARP12, STK10, PLOD3, SLFN5, SOS2, DGKA, ALDOA, RIN3, NDST2, KCNAB2, SPINK2, RRAS, PTGIR, CEBPD, SNX1, ARHGAP30, PYHIN1, C3, RBM42, ACTA2, LRRC8B, TXNDC12, TREM1, GAK, TMEM71, SAP30, CCDC88C, HEATR1, ADAM15, ITGA1, DOCK8, ZYX, PPP1R15B, IL1RAP, PDE2A, TNFSF13B, ZBP1, BST1, SP110, IRF2, ATAD2B, SEPHS2, MED15, ADD3, MAPKAPK3, ARHGEF1, NAA60, RNF144A, STXBP6, AIDA, UBE2R2, DHX38, ARHGEF18, CD177, SAMD9L, KCNE3, ACE, TENT4A, DAXX, PRMT3, COPA, CDC40, ARFGEF1, CLOCK, LBP, TSPAN5, ADAM10, SCNN1A, PPP2R5A, AMPD3, BICRA, PLCG2, UBE2L3, EIF2AK2, BMX, PLAGL2, RFLNB, DHX58, LPCAT4, MX2, ZUP1, RALGAPA2, CD300LB, TMEM185B, MPP1, THAP11, SLC35C1, DCLRE1B, STK16, CFH, ZDHHC9, RNF213, RAD9A, ICAM2, LRRC20, APOC2, F5, ARHGAP45, FBXL5, AKNA, GSTM1, SLFN12, CARD9, S1PR5, THBS1, CTDSPL, HOOK3, NFIL3, XAF1, RBMS1, SLC22A15, DDX24, OAS2, NMI, RBPMS, CDC42SE1, DUSP22, NKIRAS2, CERS6, PLCB1, ORAI1, MRPS23, CMPK2, ZBTB7B, UPRT, CAST, NFE2, APLNR, CEP350, PADI4, EXT1, RAP1GAP2, CYP39A1, DGKG, TLN1, ZNRF1, VPS13C, UBXN2B, FAM78B, HIBCH, MTIF2, SGMS2, RARG, HELB, N4BP1, FAM111A, SETX, C1RL, PRKX, VAMP7, MAP3K15, NFAM1, USP45, TMEM165, SSH2, SLC31A1, TAF12, CHFR, AGFG1, NADK, MAP3K6, PPIP5K2, USP25, ADORA2B, NUPR1, MMP8, S100A8, SSR3, PSTPIP1, RAB36, PHYH, F13A1, EMILIN2, TXLNG, CEBPA, RSPO1, RNF115, LAYN, NSD3, MSRB1, PYGL, EDEM1, NOTCH2, IBTK, IRGM, SLC71A2, HAL, ETHE1, MOCOS, SAXO6, PHC3, CASK, HP, APRT, PACS2, ATP1A3, CELSR3, FAM50A, F10, SP100, RGS14, CTDSP1, PLEKHG1, ATP10A
